Paper: PMC3382171
Source: Rummagene, which extracts columns of genes from supplementary tables. Genes are given as human symbols even where the study used another organism, and not in the table's order.

Column: pone.0039653.s001.pdf-2-Unnamed_0
Caption: per well and treated with 0.5 µM PF-0461903 (METi), a selective c-Met kinase inhibitor (**Figure S1**)  Kinase Selectivity Screen of METi. (A) Kinase selectivity screen (KSS) performed at Upstate Biotechnology. Values in % inhibition of phosphorylation given 1 µM of METi compared to control. (B) KSS performed at University of Dundee (Division of Signal Transduction Therapy). Values in % inhibition of phosphorylation given 1 µM of METi compared to control. (C) Cell based dose response kinase inhibition of indicated kinases by METi.(PDF)  Click here for additional data file
Genes (5): CSK, PBK, PIM1, RPS6KA5, STK3

Column: pone.0039653.s001.pdf-4-MKK1
Genes (7): DYRK2, MAPK15, MAPK9, MAPKAPK3, PLK1, PRKCA, SRPK1

Column: pone.0039653.s002.pdf-3-SGK
Caption: with either single agent or combination of METi and a Raf inhibitor, PF-04880594 (RAFi) (**Figure S2**)  Kinase Selectivity Screen of RAFi. (A) Kinase selectivity screen (KSS) performed at University of Dundee (Division of Signal Transduction Therapy). Values in % inhibition of phosphorylation given 1 µM of RAFi compared to control. (B) KSS performed at Invitrogen (Selectscreen Service) compared to control. Values in % inhibition of phosphorylation given 1 µM of RAFi. (C) Cell based dose response kinase inhibition of indicated kinases by RAFi.(PDF)  Click here for additional data file
Genes (5): CHEK1, CSK, MAPKAPK5, PBK, PIM3
